Paper: PMC5310915 (part 1 of 2)
Source: Rummagene, which extracts columns of genes from supplementary tables. Genes are given as human symbols even where the study used another organism, and not in the table's order.

Column: pone.0172389.s008.xlsx-mRNAs-Genename
Caption: 4, 43differentially expressed genes were common among four comparisons (3 lncRNAs and 40 mRNAs) (**S2 Table**)  Common DEGs anmong three comparisons (I0 vs. I2, I2 vs. I4, and I4 vs. I6).(XLSX)  Click here for additional data file
Genes (36): SLC22A16, BIRC5, CENPW, KCNK2, TRPC4, HBEGF, TLL1, CDC20, BUB1, RRM2, PTGES, CCNB2, PBK, THBD, CMKLR2, STT3A, PTPRU, SMOC2, CPED1, VIP, GTSE1, GKN1, HNMT, FBN3, ADGRG6, SORCS3, PLK1, HAS2, SHH, ESAM, DSCC1, CILP, ST6GALNAC5, CDCA3, ERCC6L, CDCA7

Column: pone.0172389.s007.docx-0-Genename
Caption: Primers were designed using Primer-BLAST on the NCBI website (http://www.ncbi.nlm.nih.gov/tools/primer-blast/) (**S1 Table**)  Primers of differentially expressed mRNAs and lncRNAs.(DOCX)  Click here for additional data file
Genes (10): SCD, CYP27A1, ADIPOQ, EHHADH, GK, ACSL1, PPARG, RXRG, FABP4, ACSBG2

Column: pone.0172389.s011.csv--Genename
Caption: expressed genes (379 lncRNAs and 2,131 mRNAs) were retained and subjected to co-expression analysis (**S5 Table**)  Differentially expressed genes subjected to WGCNA analysis.(CSV)  Click here for additional data file
Genes (1818): LRRC75A, FIBIN, GLMN, VWA1, UBR2, ZNF326, ZDHHC17, HMOX1, PLEKHS1, YWHAH, C9orf152, DST, DMC1, NLN, SYT17, CARD11, STXBP5L, GNGT2, RBM24, INSIG1, RPS25, MOXD1, ZC3H12B, CIDEC, NRG1, LRPAP1, RNF152, CAMK1D, LPCAT3, CENPL, F3, ASAP2, HOMER1, SNAI1, CLDN1, CDC42EP3, CCDC3, RASGEF1A, SORCS1, KIF2A, DYNC2LI1, RPGR, RAB9B, NCAPG, SNX5, PDGFA, CDH20, CABLES1, HACD1, ITIH5, MTCL1, FGF18, ACAT2, CRACR2B, MERTK, PLEKHA7, JADE1, PDZRN4, NT5DC1, RFTN2, PFKFB3, TIPE1, PRKAR2B, ACTN2, KCNJ5, SP4, TNNI1, CPZ, MYOCD, REEP2, RASSF3, NDUFB5, TRABD2B, MEGF10, CRPPA, SAMD4A, ANLN, LRRC32, FAXC, TOP2A, MIS12, PRPS2, FGF14, CALCR, RASD1, EMP2, CCNC, SH3BP2, MARF1, GBE1, GGT7, FGL1, PODXL2, MTBP, ZCCHC24, CHMP4C, SYNPO2, SVIP, GPM6B, IL23R, MTUS1, ALDH1A1, NSMF, SCUBE3, TEDC1, FANCD2, NKAIN4, KCNJ8, PDGFRL, STXBP3, FKBP15, E2F4, PARVA, NAPG, AKR1D1, LACTB2, GDA, COLEC10, MYBPC3, SHC2, PDZRN3, RETREG1, IGF1, B3GNT5, NHSL1, VDAC1, NME1, P2RX6, DHRS9, LCAT, ZBTB38, DZIP1, CKS1B, RPAP3, MICAL1, KPNA2, CHMP2B, FGD6, PDGFB, ZNF236, BCL6, LYAR, CRIPT, FLT4, RXRG, DLX5, CCDC85C, CUL3, RAD54L, CBL, APAF1, EML5, FHL5, TMX3, ZEB1, SNAP91, PRMT8, CDH3, RWDD3, KBTBD8, LSP1, CEP44, GKN1, RUSC2, SMOC2, NMNAT3, DOK7, TCEANC, SPTB, RUBCNL, SERPINB6, KLHL42, SUB1, IQCH, TBX2, TMEM138, SORL1, NCAPH2, HMGN2, CHAC1, NCAPH, SRSF3, FOXM1, CCNA2, ARHGAP26, P3H2, MASTL, COL6A2, DUSP6, ANKRD13B, LHCGR, TNK2, HOOK1, ECI2, NCALD, MAPK9, BMP2, ITGB5, GBX2, ARPC1B, UPP2, LAPTM5, TNC, DNAJC17, NELL1, DTX3L, KLF2, FAS, ESYT2, DGCR2, RAC2, AMN1, KCNS2, CROT, RELN, TUBAL3, TSPAN4, TNN, NCAPD3, IGSF9B, EML4, BIRC5, KIF11, FMN1, GHR, CYP39A1, PDE3A, PLPP1, DENND1B, DOCK4, SANBR, LRRN4, DBX1, KCNQ5, FBXO25, GATA6, BUB1, ST6GAL2, KLF6, COBLL1, TXNRD1, PHGDH, TMEM121, ZNF518B, ABRAXAS1, ECE2, DEPDC1, NR4A3, TNFRSF6B, CRBN, NCEH1, GSDMA, IHO1, ICA1, MAPRE2, CTXN1, CD101, GLIS1, RSPO3, WDFY4, ACOT13, SMOC1, SNAP23, PKP2, MYB, NTN4, UNG, LAMC2, GABPA, SPDL1, SLC17A9, PRXL2C, ERI2, RASL11A, CASTOR1, GAS2L2, HAPLN1, RBP4, HNRNPH3, SCN4B, SRP54, AK3, CMIP, DAB2, CAV3, CHST15, GLO1, DNAJC9, SCYL2, ACSL1, TGDS, CRHR2, NUDT14, NUCB2, ITGA8, MEAK7, ARHGAP25, TRIQK, CNNM2, PCMTD1, SYT6, TMEM204, LCORL, CTH, YPEL5, ZBTB35, CRLF1, IGFBP7, CUL4A, HTRA3, MYH13, NDUFAB1, VSIR, EPB41, CALN1, DIO2, MICOS10, SLC35A3, ABHD17C, KIAA1143, DYNC2I1, GAS6, STMN1, DGKB, NID1, ARFGEF3, ZNF292, IDO2, PTTG1IP, SLC25A47, SEMA3E, ZFAND6, CPED1, ADA2, BDKRB1, NUDCD2, ATP11A, RIMS4, HAUS1, NTNG1, NUCLEOLIN, GUCY1A2, LRATD1, MEIS2, BMP7, TRPC4, PCDH10, MOB3B, SLC22A16, PDCD10, LRRC49, IQSEC1, PITX1, GSDME, CDT1, TMSB4X, ASNS, C1QTNF4, EGFR, PGP, DNAAF9, XYLT1, ABCB10, IP6K2, PPARA, CDCA4, PPL, ITGBL1, ZNF385D, GALNT5, MANEA, MYO9A, STRN, AQP3, EWSR1, C5orf34, FOXO3, PLCL2, KIF26B, BMS1, CLIC5, CHAF1B, COL4A1, KLF9, CCDC93, LMO2, NQO1, DTL, C1S, PCM1, GSTK1, PMM1, NUDT19, PIP5K1B, TPX2, POR, SOCS1, MMP27, CREG1, CNMD, SLC10A4, CD93, RPL22, RAB20, MTX3, RASA2, OTUD3, SERPINH1, MTSS1, MEGF9, GNG11, SUCLA2, FEN1, SHMT1, FAM3C, UFM1, AOX1, NKTR, GRIP1, SDF4, ADRB1, CD180, MAP1B, DLL1, CDC25A, AJM1, SPAG6, DAP, DDX27, SERPINF1, EPB41L3, EIF2S1, NGF, FANCC, PRICKLE1, THAP5, SEMA3D, PPP1R1B, FST, KCNK2, KIF9, SPAG16, SHC4, ELOVL6, SHH, LRP8, RNASET2, EIF3E, MICU3, ACYP1, CDH7, WNT7B, ITGB3, PTAR1, OGFRL1, BUB1B, LAMC3, RPL23A, DMXL1, RPL29, DCAF17, ATP10A, KCTD21, FLRT3, RCC1, PKIA, SYNPO2L, AMD1, MCUR1, HELQ, FAM117B, CBFA2T3, FBXL2, ZDHHC4, FANCF, ADRA1B, ERCC4, MCF2L2, FOXG1, CKAP2, PDE4D, DNAJA1, COXFA4, FABP7, PLEKHG1, PLCH1, GFRA1, MYBL1, CHCHD10, POLK, ACSBG2, CHN2, RPL27A, EXOC3L1, IKBKE, ENPP3, MRPS5, TDRP, EYA2, MAT1A, CAPZA2, VSTM4, IL1RAPL2, TXNDC17, DLG2, LIMCH1, RUNX1, CYP4V2, PARD6B, CDKN3, PARP9, CHRDL2, SLC35F2, VAV2, FAM43A, SGO1, PFKFB2, SNAP29, ZFP92, MMP9, EXOC6, DCPH1, CCL4, VPS50, PRKCH, CMKLR2, CHLSN, MRPS6, RAD18, CYGB, LGALS2, PIK3IP1, FNDC5, CENPC, DNER, PTGFR, GTF2B, WWC2, PMS1, AMIGO2, CDO1, MSMO1, FILIP1, FAM20A, TARS1, NELL2, CARD19, TEX47, INCENP, FANCE, RPL39, CD36, ABRACL, E2F1, TNFRSF8, ABLIM2, MC5R, CSPG5, RELL1, HTR1B, CENPQ, PLPP6, APC2, SVEP1, SERPINE2, COLEC12, MMS22L, MYOC, ASS1, TNFSF8, ETV5, ANGPT1, PDZD2, KIF21A, FNDC1, GCH1, CHRD, CIB2, PLEKHH2, TIPE3, TMEM71, LZTS1, PIMREG, RALYL, FMR1, SHOX, DKK3, RIPOR2, SLC7A11, TAPBPL, TTC16, RIPK2, PLPP2, FUT8, CEP55, TTC3, MEOX2, NLGN4X, KIAA1958, RIMBP2, ARRDC3, CRB2, ETV1, PLXNC1, SPECC1L, IL15, COX7C, PHF20L1, ONECUT3, RAB9A, GLE1, NDUFV2, STX2, SRD5A2, ANXA1, MAP2K6, ATXN10, TWF1, BDH2, CCSER2, PCDH7, SALL4, TERF1, MAD2L1, TEK, SPIRE2, GALNT17, BRD2, CETN1, PPP1R3B, FGF16, FAT4, LAMP5, RADIL, FAM174B, CECR2, CHM, CCNF, LRRC74B, CWF19L2, MOSPD2, LMNB1, SERPINF2, PARVB, HTATSF1, TMEM116, ETV7, TMTC1, FAAH, MAEA, DEPTOR, MMP2, RILPL2, N4BP2L2, PRKX, RAI14, CENPE, HSPB1, MCEE, SFXN1, PDLIM3, PRSS12, SF3B3, SPRY3, ADSS1, TMEFF2, DUSP26, RAB34, CREG2, TMEM14A, IGDCC3, STX7, CPLX1, LRRC75B, LAMTOR2, ZNF644, PLPPR5, TCP11L1, MAFK, MTR, ADGRG6, APPL1, SASS6, MTMR12, GCHFR, PLCG1, NFIL3, EBP, LY6E, CSNK1A1, COMMD1, GFOD1, RAB40B, MYOZ1, CREB5, NEDD4, SPOCK3, POMP, WFDC1, PDGFC, BAMBI, HAT1, MUSK, SNTB1, FAM185A, PTPRQ, SACK1D, SLCO3A1, ARL5B, PPP2R5C, DCN, MYL2, VIPR2, COPS7B, MSH2, ZMYND8, NECTIN1, ADCY5, SATB1, GOLM1, PCTP, PPM1L, TDRKH, ACTC1, RRM1, GLUL, RBP7, METRN, ADAMTS17, G0S2, CASZ1, TNFRSF11B, BAHCC1, TGFB2, LAMP3, MIF, TRPC6, SHCBP1, ANAPC5, TMEM119, PLK1, TPGS2, TGM2, SORD, IFI27L2, MIPOL1, ANKRD10, MSMB, HBS1L, RGMA, RAB32, ZC3HAV1, TMEM192, PDK1, CCDC88C, RBPJ, CDH17, MAD2L1BP, RMDN3, MID2, SCARA3, HTR4, HAS2, ANKRD49, E2F8, ARFIP1, GRM7, GPX1, GAS7, MAPKAPK3, AP3S1, SYTL2, MOB1B, EIF2AK2, DENND2D, C3orf52, SDC3, F2RL2, MMP23B, PTGFRN, CPNE3, TCF4, RECK, SUV39H2, EHHADH, SESTD1, ARHGAP27, GNAO1, MCTP1, SSPN, TMEM200A, NEDD9, RGS2, CPEB3, DPYSL3, SSTR2, LNPEP, GPR68, ROPN1L, NCF1, DERA, GRHL2, UBE2B, CAD, STYXL1, BORA, SLC4A11, C1orf116, CYP27C1, VIP, ANKRD27, CENPO, CDC6, ITGB2, RHOU, RPL23, CR1L, DNAL1, CPN1, SNRNP48, NEK2, B3GNT9, CDC7, RFK, AASDHPPT, GKN2, CENPK, AATF, GRAMD2B, VTA1, CDH5, C1orf174, ROBO3, PRRC2C, EMILIN2, ERP27, CAPN9, RHOG, CPPED1, KIAA1671, FBXO32, HSD3B2, RAB22A, S100A10, PGCKA1, MECOM, KIF4A, COL19A1, SPC25, BTN1A1, PROS1, ADAMTS13, TWIST1, HEBP1, LPIN2, PIF1, IFT46, HTR2A, CHURC1, PREPL, PAMR1, LINGO1, CILP, CDC45, AFAP1L2, ANKH, HPSE, BCO1, PSMC3IP, DDX1, ING1, EMC2, PTX3, NUF2, KIF1A, GREM2, KLHL5, WNK2, FANCI, ADRA2A, ADAMTS5, SYNE1, AXIN2, FCHO1, IL34, DERL3, SH3GLB2, VPS13C, RNF138, NDUFB3, RAB23, TNNI2, ALKBH2, DMD, DEPDC1B, RRAD, LMBRD1, IKZF2, VAMP1, PRSS23, SLC1A2, HHEX, SALL3, EHD4, CYBC1, PTCH2, MID1, PDS5A, CXCL12, MYRIP, RAD51, SOAT1, IL13RA1, BMP6, RGS12, NR2F1, PHEX, CD44, CALML4, RBM15, PTGS1, CHCHD4, TLL1, KIF26A, HMBOX1, DUT, CCN2, KCNQ1, EIF3M, RALGAPA1, SMCO3, ADAM19, RPS20, LRR1, PHLDA3, CXCR4, KCNJ2, MSC, ZC2HC1A, EVC2, SLC19A2, CTPS2, GPR37, CITED4, SLCO5A1, NPY, TRDMT1, PELI2, SIVA1, POLE, ART4, AR, USP33, DNAJB4, PKDCC, NOS3, PCDH12, WDR41, CALHM5, RPS6KA5, MYMK, RNF157, FOLH1, GINS1, DSCC1, BRCA1, DRD4, CINP, FBLN5, LRP4, RAB11FIP3, SACK1H, ATG5, PRDM16, SDC1, HSPH1, TBX18, MLLT1, RPRD1A, ARSH, EN2, RUNX2, ABCG5, CMC1, TK1, SGCD, MAST3, FAM149A, CCNB2, CNOT7, RPS11, DMXL2, STK32A, TRMT9B, FBXO48, NSDHL, FGL2, CISD3, ACTG2, RIF1, RHD, TULP3, CDCA2, KCNC2, ABTB3, SRSF1, STK17A, CHTF8, TES, ACADS, PI16, ENTPD1, UNC5C, SATB2, ATCAY, KREMEN1, BLOC1S2, TIMM13, SLC4A10, TGFBI, COL6A1, HNRNPDL, ISM1, NID2, FABP4, TCEA3, SLC37A1, SLC24A4, TGFB3, TFRC, RPS6KA6, REM1, TMEM61, CUL5, CIT, ZIC1, APCDD1, GYG1, MYOD1, KIAA0040, KLF5, DNAJB9, KNTC1, ORC6, NEK3, MPP3, BBOX1, KPNA4, SLC43A2, ERCC6L, VAPB, BMP3, TXNDC9, UBE2L3, MAFA, MELK, TRIM24, DHCR24, VAV3, TBC1D5, PHKB, CMAS, CFAP251, TFPI, RPS15, GLDC, EXOC2, FBXO39, COX7A2, CYP1B1, KIAA1755, PRRX2, P4HA2, NEO1, HIC1, EDNRA, HOOK3, COQ2, TMEM86A, P4HA3, HNMT, RAB18, SCD, CXCL8, SEMA6D, NCF4, LIPG, CSRP2, NIN, EPHB1, NAALAD2, PRELID3B, SIDT2, KIF16B, DCX, TMOD3, SYT1, NCOA7, ANO1, MAFF, LTBP2, PRRX1, ABLIM1, SLC6A14, NTM, IRAK1BP1, BCHE, LRRK2, FAM180A, KIF20A, ARHGEF7, NTMT2, ATP8A1, DNAJB6, ATPSCKMT, CAPN5, PPP1R3C, TNNC1, GINS2, ATP6AP1, C1QTNF1, PECAM1, COX6C, PRKAR2A, CRISPLD1, TYMS, TAAR1, NAGPA, STON2, SLK, NDC80, POLA1, IFIH1, SLC5A7, RWDD2B, HSPA8, CAPZA1, RXFP3, OLFM3, TMEM164, UBE2V2, FBN3, NAV3, CACNB2, PDE6H, ST6GALNAC5, JPH3, USP13, FAM20C, ARHGAP11A, PARM1, PPP1R36, MAL, MGLL, RPA2, NIPSNAP2, GDPD5, DGKH, METTL15, NUSAP1, HNRNPA3, ST3GAL5, DCP1A, KLHL3, HLX, EGR1, ADAMTSL2, KIF23, ORC5, CFAP91, POC5, PERM1, ABCC3, RARRES2, HORMAD2, LZTFL1, FIGNL1, CGAS, LYN, CENPM, FADS2, TMEM268, CRABP2, SYNDIG1L, EBF2, RRP15, RPS15A, PAWR, RPL38, VTN, BDNF, CD9, CDC37L1, COX16, AGRN, CLIC3, RASSF2, C7, IL1R2, ALG10, NECAB2, KIF15, TF, RIN3, LMNB2, ARHGAP20, TENT5A, TAGLN, RBM19, GPNMB, VAPA, RAB38, GFPT2, ERCC8, LBR, MKX, GNA11, CDK1, KLF15, ACSS1, MTAP, SNTA1, ZMYND11, TIGAR, CALD1, HNRNPU, PPDPF, GNPDA2, PIBF1, CARS1, MRPS27, TMEM128, FASN, RPS17, CIDEA, SLC1A4, AVP, ABCE1, GALNT14, GPRC5B, CDH13, EDN1, AOAH, CCPG1, TNS3, ATAD5, ESCO2, MICU2, SFT2D2, AASS, PGAP4, SLC75A1, ATXN3, ELAPOR1, IGFBP2, GALNT7, SPCS3, SIDT1, TMTC4, RWDD4, NOP16, HOXB9, ASPH, JAG2, GSAP, GPR146, ARSK, PTGES, CASP3, E2F7, ROR1, FHOD3, FTO, CWC27, LMO1, EML6, VPS13A, CNN3, ALCAM, EBF3, LAMA3, TRIM23, EML1, FAM78A, ATP2A3, NIPAL4, TTN, FADS1, SLC35F6, CCDC92, LIF, KALRN, EFHC2, CH25H, DOCK9, GUCY1B1, ADCY8, ANKRD40, CNOT2, LPAR4, CRISPLD2, PDE4B, DIAPH3, PTCH1, PCSK5, RPS6KL1, MRPL20, CD320, RNF122, GPX8, GALNT18, NIBAN1, CLEC3B, ASPN, SFRP1, SPATA18, BRINP3, RSL1D1, AP4S1, SACS, DUSP4, ANO6, IFT57, IFTAP, UACA, COL12A1, MPHOSPH6, SRA1, RBFA, HSPB7, GTSE1, RANBP3L, TRIP11, BARD1, CERCAM, TMEM242, COPS2, HSBP1L1, TLL2, H2AZ1, PLPP3, EPDR1, RAB39A, STT3A, MSH3, FAM110C, MCM3, DOK5, SH3GL3, PRCP, RB1CC1, ARHGAP18, POFUT3, PEX7, SARDH, PHTF2, FAM107A, S100A4, PITX2, RELT, POT1, HBEGF, DUSP3, EVC, SAYSD1, GPR158, BIN1, NEK6, NFATC1, BLOC1S5, MCM4, SPECC1, MATCAP2, LDB2, ASAP3, CTSK, PAPPA2, AIF1L, WDHD1, UNC13B, KIF18B, IDNK, PHF19, NCAPD2, TRAPPC2, PHYKPL, OTUD6B, PITPNM1, EYA4, INSC, PXDN, IGF2BP1, PKN3, FIGN, ANKS1B, SCN5A, NRIP1, SAMD5, NES, ATF3, TUFT1, SORCS3, PIGK, AKAP11, RAMP3, BOD1L1, PLXDC1, RPLP1, AFF2, PCSK6, KCTD18, MCM2, BICC1, OSBPL3, GPR162, NGFR, RPA1, ZFAT, RAPGEF3, MPZL2, ALDH1A3, DNAAF11, DOK4, CACNA1H, FANCG, SCARF2, PIK3CB, NAV2, METTL27, HIP1, MAOB, MED12L, SLC2A12, PACSIN2, USP6NL, GGH, F10, SH3GLB1, C5orf63, APOA1, LYVE1, PLAAT1, CDKN2C, STEAP2, HSP90B1, CUL2, TSHZ2, TBC1D4, SH2D4A, HEY1, PLCXD1, GATA2, YAE1, TMEM175, FAM124A, NRP2, OPA1, FER, UNC5A, VIT, XPO1, NASP, AHCY, SLBP, UHRF1, SQLE, PLOD2, IL6, FAM110A, EMX2, ASCC3, PREX2, SPAG1, PBK, CENPF, GLRX, TMEM9, LRRTM4, RACGAP1, ELN, KGD4, FSTL1, DOK2, PLK4, HNRNPA2B1, BRMS1L, RAB7B, CASP7, BMPR2, CHST2, TRAIP, RAD51AP1, OSGEPL1, IRAG2, RAI2, PCSK1, IGF2, ARHGAP15, SLC22A15, SGTB, SCIN, SNF8, MEX3D, DOCK5, RPS24, TBC1D32, SHANK3, ELAPOR2, ELOVL7, HSPA13, DNAJC6, LGALS1, ST14, EGFL6, MORC3, TP53I11, SLC38A4, DPH6, B4GALNT3, HSP90AA1, HPF1, AQP9, PTPRU, CERS6, COL11A1, LSAMP, MXRA5, SLC16A7, KRT8, SGCG, FAT3, RRM2, INHBA, ADCY2, PADI3, ARHGEF28, SPTBN5, BRCA2, NTF3, CDC20, SLC5A3, GGACT, SERPINI1, ARHGDIB, SERINC4, GPX7, GULP1, MCM5, N4BP1, MRPL13, RAB11FIP1, ERBIN, TMEM11, SYNM, TRIL, CASQ2, NTSR1, CDYL2, TICRR, AP3B2, VAT1L, OBSCN, SNX29, COL6A3, EPHA6, ITGA9, GTF2A1, THBD, DBT, ABCB6, CDCA7, ACSS3, NT5E, NMRK2, EDA2R, WASHC3, AKAP9, ZNF185, ROCK2, COTL1, CDH2, DNAJC24, MYLIP, EEA1, NINJ1, CFLAR, GNB1L, ENTREP2, MAP9, CAB39L, GPT2, KRIT1, IFT22, ARHGAP22, SNRPE, RASL11B, LRCH1, UTRN, DSEL, CRIM1, RUFY3, SLC2A8, PGF, DBNDD1, FBLN1, DDX11, MCM6, MT4, SLC35E4, SGMS2, IMPA2, HHIPL1, XIRP1, SNX16, UNC5D, TCF7L2, SERPINB2, SERINC2, CISD2, ADAMTS9, CYP27A1, GAS1, C1QTNF2, ABI3BP, EEPD1, TBC1D15, CTSS, ARHGEF26, ARHGAP19, PARP11, MYL3, IGFBP5, STC2, FANCL, KNL1, MAP4K4, XKR6, ADRA1D, MYH14, CYP2U1, LRMDA, MAMDC2, CDH11, ADGRA1, ATF2, OLFML2B, FAM177A1, MMD, GRM4, HES4, ANOS1, ANGPTL5, TTC8, DPP4, HMGB2, MYCBP2, RCAN2, CIBAR1, HAUS6, MYOG, PODXL, ZBED4, NALCN, XRCC3, SAMD3, WSCD2, ZFPM1, SPEN, HAGHL, AIMP1, CDK2AP1, TTK, IL33R, CEP250, PATL2, UBE2D1, THNSL1, TPGS1, ST8SIA6, MMP16, PRKCA, SLC4A7, CIP2A, RAB11FIP2, SLC60A1, FKBP7, PDCD5, MINDY3, THBS2, PARVG, KRAS, NLGN3, PTPRO, CAPN14, PPIC, PRIMPOL, CTNND2, FBLN2, NEK10, HERC1, CYRIA, SFRP4, VWA8, AQP1, ESAM, SLC7A4, SRFBP1, OTULINL, ADIPOQ, HEYL, SUSD6, TMEM59L, ARHGAP8, RERG, ADM, GPX3, GPRIN3, STARD5, CDCA3, ARHGEF4, EBNA1BP2, DNAJC5, ZC3H13, BMP4, SAPCD2, PEPD, JAZF1, PTPRN2, ABCA1, MCFD2, WEE1, NFATC2, SLC9A3, ORC1, COL8A1, PTPN3, PIGW, CCK, CIAO2B, CENPW, ATP10D, PLCH2, NT5DC3, DYNLT3, MITF, NAPEPLD, VPS36, LRRFIP2, PCDH9, SDK2, ADSS2, EXTL2, ASMTL, CX3CL1, INPP5A, RPIA, PHLDA2, CMSS1, DDX4, FBXO3, RIMS2, EIF5B, FEZ2, RAPGEF5, KSR1, NINJ2, ZNF770, OBI1, BST1, RASGEF1B, CYP7B1, ANKRD1, TMA16, RMDN2, TOR4A, GALC, DISC1, LYRM4, TRAPPC8, BTF3L4, TIAM1, FGF10, LTBP1, SPOCK1, FHL2, HDAC11, PSMA2, TPPP3, ACBD7, SCN8A, TMEM26, HABP4, SH3BGRL2, F13A1, EPB41L4A, FGD5, NOVA1, CCDC30, HOXA7, ADAMTS8, CHRNA1, GRHPR, CDC123, FUCA1, SMYD3, CYP26B1, UBE2W, C1QTNF8, CLMN, USP46, DEF6, C6orf58, PARP16, SMC2, SLC30A2, S100B, STK4, SNX13

Column: pone.0172389.s012.xlsx-Sheet1-mRNA
Caption: have common expression patterns with 94 lncRNAs, which might be target genes of lncRNAs (**S6 Table**)  Co-expressed lncRNAs and mRNAs.(XLSX)  Click here for additional data file
Genes (374): PGF, SPECC1, RERG, FEN1, POR, FOLH1, EML1, PLPP1, MEAK7, FGD6, SUB1, TMEM121, TICRR, PDK1, BCL6, MLLT1, PDE6H, GCHFR, FBLN5, MID1, CAPZA2, INPP5A, RGMA, VIPR2, SORCS1, EMILIN2, LYVE1, BMP6, MAEA, ACADS, ADIPOQ, PTCH2, SLC2A12, CTXN1, ELN, CARD19, FAXC, MERTK, RRAD, RELL1, LIPG, KIF20A, HSPB1, CMKLR2, E2F4, MYOD1, PDZRN4, PI16, NCAPH, DNAJA1, SMOC1, SMCO3, BBOX1, SUSD6, DSCC1, ZFPM1, MAPK9, CCDC85C, GTF2A1, MOSPD2, NGFR, SARDH, UHRF1, TGFB2, CENPM, CCNC, SFRP1, SLC24A4, CASQ2, FANCI, NCAPD2, FAT4, RIMS2, ADRA2A, NDUFB3, ABCA1, DCX, CHMP2B, PPARA, RRM2, TK1, HSPB7, KREMEN1, RGS2, HEYL, MCM5, SNTA1, ARHGAP20, CHST15, PHEX, NELL2, CERCAM, CLEC3B, LAMC2, MYO9A, BTF3L4, CENPW, KIF4A, ADCY8, SACK1D, PDGFRL, ANLN, RAD54L, SFXN1, FLT4, PDE3A, HIC1, LPCAT3, LPAR4, ELAPOR2, SUCLA2, SOAT1, PIK3CB, OLFML2B, ITGB3, NEO1, SHANK3, VIT, TMEM204, CDC42EP3, RPRD1A, E2F1, CDH17, NR4A3, PTGFRN, CIT, VIP, ADAM19, SLC43A2, ANXA1, IDO2, USP46, WDHD1, MIS12, MCM2, CHN2, IGF2, KIF2A, UFM1, PEPD, XPO1, GINS2, NCAPD3, KIF26A, HBEGF, GPX7, NAGPA, TRAIP, WNK2, SNAP91, ST6GALNAC5, TTN, TRIQK, TBX2, PITPNM1, KCNS2, C9orf152, ATP10A, SRSF3, HNMT, BARD1, DOCK9, ATPSCKMT, DHCR24, FASN, MCM4, CLDN1, PLOD2, MTSS1, CDKN2C, CDCA7, EMP2, VTN, TWF1, HTR2A, GHR, PAWR, SRSF1, HMGB2, COPS2, PDLIM3, TGM2, CRB2, ITGBL1, NEK2, KIAA1755, PLPPR5, RCAN2, GTSE1, METTL27, OSBPL3, SMOC2, MAP4K4, GAS6, PLK1, CLIC3, CENPL, ARHGAP19, CPED1, HTRA3, RRM1, COL4A1, VAT1L, CUL3, LRRTM4, MICU3, ZC2HC1A, NCAPH2, IGDCC3, ANO6, PRKAR2A, LTBP1, EGFL6, CHMP4C, MCM6, FBXO25, CHAC1, ADAMTS17, CDKN3, NKAIN4, DTL, LIMCH1, AQP3, TSHZ2, SDC1, EHD4, TOP2A, NFIL3, C1QTNF8, F13A1, EMC2, RPS6KL1, VAV2, WFDC1, MCM3, DYNLT3, SERPINF1, GRM7, TBC1D15, USP33, SERPINE2, SERPINB2, PCSK5, RAD51, ENTPD1, CUL4A, CDH20, PITX2, SIDT2, DGKB, DDX1, FGF14, CUL5, DLG2, PBK, DUSP6, UNC5A, P4HA3, RUFY3, MSH2, PROS1, CR1L, EPB41, THAP5, CDC20, CDCA4, BRINP3, CAD, MITF, THBS2, TBC1D5, ECI2, FADS1, RHOU, COL6A2, PRKX, CDT1, LYN, ADRA1B, RNF152, FBXO39, RIF1, RECK, NRG1, ROR1, LMO1, HMGN2, GPX8, MTR, CTSK, CITED4, RACGAP1, MMD, VSTM4, CENPO, TAGLN, ANKRD10, TMTC4, BMP2, RPA2, DIO2, ESYT2, RAB18, CYP39A1, HIP1, STMN1, CCNB2, ZCCHC24, NCALD, PARVA, IGFBP2, PRKCA, ZNF644, PHGDH, C1QTNF2, DAP, KIF23, AOX1, CHTF8, BUB1, AP3B2, CAPZA1, ITGB2, RPS6KA5, DNAL1, FIGNL1, ASS1, CPLX1, CNOT7, RAB38, THBD, MEGF9, SALL4, DNAJB9, SESTD1, FOXO3, AQP1, TPX2, SCD, DCN, CYRIA, COBLL1, ELOVL6, BIRC5, HPF1, UNC5C, DNER, ADSS2, KCNJ5, COL6A1, POLE, KCNJ2, ACSBG2, PIF1, CCNF, SPEN, EIF3E, CXCL12, CDCA3, TRAPPC2, IGF1, SACK1H, RBM15, EML4, KIAA1958, TMEM119, EDA2R, PARVG, STEAP2, CRISPLD2, DNAJB4, FBLN1, SNAP29, CNN3

Column: pone.0172389.s013.xlsx-Blue-geneSymbol
Caption: for the grey module to 1,052 genes for the dark grey module (Fig 8A, **S7 Table**)  Genes in eleven modules.(XLSX)  Click here for additional data file
Genes (402): AVP, GAS2L2, SOAT1, FEN1, CKS1B, PDZRN4, CISD2, TIPE1, NUF2, CD9, RACGAP1, GINS2, FANCF, CENPL, CCNF, IGFBP5, ABCA1, CHTF8, FBXO3, SHMT1, MAD2L1BP, SAPCD2, HMGN2, PEPD, NPY, DPYSL3, GALC, PIF1, CMIP, CIB2, PDE6H, CDKN3, CIT, UACA, ZDHHC17, PADI3, EMP2, KIF23, ORC6, PPIC, TIAM1, TRMT9B, NELL2, TMEM200A, CCDC93, VAV2, GRHPR, ZIC1, RAD18, ELOVL6, DNAJA1, MAD2L1, IP6K2, CDH20, KIAA0040, E2F8, GLDC, SNAI1, GGACT, RRM1, NINJ2, SPOCK1, CRACR2B, PITPNM1, RSPO3, C1QTNF1, CALN1, BUB1B, RBM15, SGO1, CREG1, SDC1, KIF18B, MCM4, MYOC, CDC20, MEX3D, DBX1, TK1, CHRD, SFRP4, RPIA, CENPO, CENPC, ORC5, HAS2, MAPRE2, NDUFAB1, PLCG1, SLC2A12, DDX11, C7, EWSR1, MCM3, DEPDC1, ACADS, ELAPOR1, FGF16, BAHCC1, WDHD1, CENPM, PLPP3, SPECC1, CYBC1, ARFGEF3, CGAS, DSCC1, SPC25, RUSC2, SLC43A2, SFT2D2, PODXL2, HEY1, METTL15, CDCA3, CDT1, INHBA, SNAP29, TTC8, FADS1, ADCY8, CCDC85C, PPARA, MAMDC2, RASGEF1B, TMEM121, MCM5, CIDEC, DTL, FIGNL1, CALHM5, ADSS1, S100A4, PKIA, GREM2, KSR1, GOLM1, STXBP5L, MYBPC3, DPH6, TFPI, CHRNA1, COPS7B, NCAPH, RAD51, GNGT2, POLE, DOK7, SRSF1, SACS, CRBN, DUT, MASTL, HSPB1, SLC6A14, CFLAR, MIPOL1, PLK1, TMEM26, GLE1, PRDM16, RGMA, MYLIP, CCN2, LRP8, SDK2, INCENP, ACSS3, SAMD5, FAM180A, SORCS3, SLC1A2, PSMC3IP, ABLIM2, LMO1, XRCC3, TYMS, DENND1B, SVEP1, DEPDC1B, TOP2A, ESCO2, DPP4, GRM7, RAB39A, VAMP1, CRIPT, EXOC3L1, CAB39L, HTR2A, CYP26B1, SMOC2, RCC1, MSH2, MRPS27, AHCY, PGP, TPX2, CDKN2C, NCAPD2, ANKRD10, SERPINI1, PTGS1, KIF20A, ZFPM1, RNF157, TICRR, MAOB, BUB1, GFRA1, IGSF9B, ATP6AP1, MED12L, HMOX1, ANAPC5, ASMTL, AQP3, DEF6, MRPS6, SIVA1, ACSBG2, SHC2, DNER, BDNF, TPGS1, CCNB2, STT3A, JPH3, NEK3, RXFP3, EGFL6, MXRA5, KIAA1671, TRAIP, NALCN, LMBRD1, DRD4, HORMAD2, NEK2, FGL1, MAP1B, GTSE1, HOXB9, GPR162, KCTD18, SCD, DCN, RPA2, FST, AOAH, RAI14, CERS6, FUCA1, PIGW, IRAK1BP1, RGS2, GPR68, GINS1, MIS12, ASS1, HELQ, BARD1, SPTB, PLK4, NR4A3, CXCL8, SYTL2, ERCC6L, NUSAP1, DNAJC9, SRSF3, SERPINB6, PAMR1, MAL, KCNK2, EDA2R, TDRKH, DNAJC6, DNAJB6, ORC1, TAPBPL, HPF1, MTUS1, C1QTNF2, RRM2, RCAN2, EN2, FANCE, PCSK1, HMGB2, GLIS1, NCAPH2, KCNS2, UTRN, RIN3, ADIPOQ, H2AZ1, SACK1D, ARHGAP19, ERI2, ADM, SOCS1, SEMA3E, PTGFR, MCM2, STX7, FAM185A, MRPS5, RBFA, FOLH1, KIAA1958, KCNJ5, CHLSN, NCAPD3, EPHA6, FOXO3, KLHL5, FOXM1, TXNRD1, CKAP2, SARDH, COX16, CENPW, FNDC1, SERINC4, SLC35F2, CDC25A, NUDT14, PCDH10, ENTREP2, GATA6, DEPTOR, FKBP15, CALML4, F10, WEE1, HAGHL, CDCA7, RASD1, PRCP, CDC6, SPATA18, FAAH, MYOD1, FANCD2, POR, CCDC3, PRSS23, RPA1, SYT6, SLC5A7, RMDN3, CCDC92, KCNC2, MMS22L, IHO1, CERCAM, C1QTNF4, CASTOR1, CHAF1B, IRAG2, P3H2, FBN3, UNC13B, PLPP6, ROR1, MATCAP2, CCL4, NCALD, ADRA2A, MAST3, SUSD6, EBF3, AK3, CCNA2, RPS24, PRXL2C, STMN1, RFTN2, GCHFR, E2F4, LBR, KLF2, KIF4A, KCNJ2, PITX2, PITX1, FANCL, APCDD1, BIRC5, TXNDC17, BCL6, FANCI, TPPP3, UHRF1, ADRA1D, RAD54L, PBK, RAB7B, LPCAT3, LIPG, UNG
